Paper: PMC4530786
Source: Rummagene, which extracts columns of genes from supplementary tables. Genes are given as human symbols even where the study used another organism, and not in the table's order.

Column: v1.xml-Table_6-Gene
Genes (5): AJAP1 CA4 PKHD1 SLC14A2 SLC26A9

Column: v1.xml-Table_7-Gene
Genes (6): ABCG5 ABCG8 CD44 CRB1 KCNMA1 NRG1
